Paper: PMC7827222
Gene lists read by software from the paper's tables and supplementary files (Rummagene). Names were converted to human gene symbols, whatever the organism studied; row order is not kept.

Column: ijms-22-00586.nxml--Assembly_Factor
Caption: mutated in patients with CV deficiency and the relative clinical phenotypes are summarized in **Table 8**  CV subunits and assembly factors associated with mitochondrial diseasesMT-ATP6MT-ATP8ATP5EATP5A1ATPAF2ATP5F1AATP5F1DATP5F1ETMEM70
Genes (17): ACAD9, COA1, DMAC2, ECSIT, FOXRED1, NDUFAF1, NDUFAF2, NDUFAF3, NDUFAF4, NDUFAF5, NDUFAF6, NDUFAF7, NUBPL, TIMMDC1, TMEM126B, TMEM186, TMEM70

Column: ijms-22-00586.nxml--Unnamed_3
Genes (16): BCS1L, CYC1, LYRM7, TTC19, UQCC1, UQCC2, UQCC3, UQCR10, UQCR11, UQCRB, UQCRC1, UQCRC2, UQCRFS1, UQCRH, UQCRQ, VPS53

Column: ijms-22-00586.nxml--Gene_Protein
Genes (7): ATP5F1A, ATP5F1D, ATP5F1E, ATPAF2, MT-ATP6, MT-ATP8, TMEM70

Column: ijms-22-00586.nxml--Assembly_Factor_Mammals
Genes (19): CMC1, COA6, COA7, COX10, COX11, COX15, COX16, COX17, COX18, COX19, FASTKD2, LRPPRC, PET100, PET117, PNKD, SCO1, SCO2, SURF1, TACO1
